Source: Rummagene, which extracts columns of genes from supplementary tables. Genes are given as human symbols even where the study used another organism, and not in the table's order.

Genes (29): ADAT1, AR, ATOSA, BTN3A1, C19orf18, CDA, CDC26, CDKN1A, CERS4, CREBBP, CSNK2A1, EIF5A, EP300, ESR1, FYN, GMPPB, GRB2, HDAC1, ITPRID1, MAPK1, MORN4, NDUFA6, RB1, SMAD2, SMAD3, SRC, TP53, VWDE, YWHAG
Column: pcbi.1013725.s008.xlsx-AllGenesConditions-Gene; pcbi.1013725.s008.xlsx-GenesConditionsLCV-Gene

Genes (16): ADAT1, ATOSA, BNIP1, BOLA2, BTN3A1, C19orf18, CDA, CDC26, CERS4, EIF5A, GMPPB, ITPRID1, MORN3, MORN4, NDUFA6, VWDE
Column: pcbi.1013725.s009.tsv--Ensembl_Gene_ID; pcbi.1013725.s009.tsv--Gene_Symbol

Genes (6): ADAT1, BOLA2, BTN3A1, CDA, CDC26, CERS4
Column: pcbi.1013725.s011.xlsx-Sheet4-Ensembl_Gene_ID; pcbi.1013725.s011.xlsx-Sheet4-Gene_Symbol

Genes (24): AR, BNIP1, BOLA2, BTN3A1, CDA, CDC26, CDKN1A, CERS4, CREBBP, CSNK2A1, EIF5A, EP300, ESR1, FYN, GRB2, HDAC1, MAPK1, NDUFA6, RB1, SMAD2, SMAD3, SRC, TP53, YWHAG
Column: pcbi.1013725.s011.xlsx-Sheet5-GENE

Genes (31): ADAT1, AR, ATOSA, BNIP1, BOLA2, BTN3A1, C19orf18, CDA, CDC26, CDKN1A, CERS4, CREBBP, CSNK2A1, EIF5A, EP300, ESR1, FYN, GMPPB, GRB2, HDAC1, MAPK1, MORN3, MORN4, NDUFA6, RB1, SMAD2, SMAD3, SRC, TP53, VWDE, YWHAG
Column: pcbi.1013725.s012.xlsx-Cluster_Mean_Expression-Gene

Genes (423): ABCA1, ABL1, ABL2, ACTB, ACVR1, ACVR1B, ADAM10, ADIPOR2, ADORA2A, ADORA2B, AKAP8, AKAP9, AKT1, AMFR, AP3B1, APP, AR, ARAF, ARRB2, ATF1, ATF2, ATR, AURKA, AXIN1, BAX, BCL2, BCL6, BMPR1A, BRCA1, BTF3, BTRC, BZW2, C1QBP, CAMP, CAPN1, CAPNS1, CASP1, CASP2, CASP3, CASP4, CASP7, CASP8, CASP9, CAV1, CBL, CBLB, CCR6, CCR7, CD48, CD55, CD59, CDC42, CDH2, CDK2, CDK4, CDK5R1, CDK5RAP2, CDK6, CDK7, CDK9, CDKN1A, CDKN1B, CEBPB, CEBPE, CFL1, CHEK2, CHUK, CNR1, COL4A2, CORT, CR2, CREBBP, CRK, CRKL, CSK, CSNK1A1, CSNK1E, CSNK2A1, CSNK2A2, CTBP1, CTNNB1, CTNND1, CUL1, DCN, DIABLO, DISC1, DLG4, DLGAP4, DMPK, DNM1, DNMBP, DNMT3A, DRAP1, DTX3L, DUSP23, DVL1, DVL2, DVL3, DYNLL2, E2F1, EDA, EDN1, EFNA1, EFNA4, EGFR, EHMT2, EIF2AK2, EIF3E, EIF4E, EP300, EPHB1, EPHB2, ERBB2, ESR1, ETS1, EZR, F2RL3, FAS, FCGR3A, FES, FFAR2, FIZ1, FKBP1A, FLT3, FLT3LG, FOS, FURIN, FYN, FZD3, GABARAP, GADD45G, GAL, GFI1B, GNA12, GNA13, GNAI1, GNAI2, GNAI3, GNAO1, GNAQ, GNAS, GNB5, GOLGA2, GPR183, GRB2, GRK6, GRM2, GSK3A, GSK3B, GTF2H1, HCFC1, HDAC1, HDAC2, HDAC3, HIPK2, HIPK3, HLA-A, HLA-B, HLA-C, HLA-E, HLA-G, HMGB1, HOOK2, HRAS, HSP90AA1, HSP90AB1, HSPA1A, HSPA8, HSPG2, ICAM4, IGF1R, IGF2R, IKBKB, IKBKE, IL1R1, IL1RAP, IL21, IL31RA, IL33R, IL4R, IL6ST, INSR, IRAK1, IRF3, ITCH, ITGAL, ITGAM, ITGB1, ITGB1BP1, JAK1, JAK2, JUN, KAT2B, KAT5, KIF5B, KPNA1, KRAS, KREMEN1, LAMA1, LAMA2, LAMA5, LAMB1, LCK, LEF1, LEP, LMO2, LMO4, LPAR1, LPAR3, LTB, LTBP1, LYN, LYST, MAFG, MAGI3, MAP1LC3B, MAP2K1, MAP3K14, MAP3K3, MAP3K7, MAPK1, MAPK11, MAPK14, MAPK3, MAPK6, MAPK7, MAPK8, MAPK9, MAST2, MAX, MBIP, MDM2, MED14, MEF2A, MEGF10, MET, MLF1, MMP1, MMP9, MNAT1, MYB, MYC, MYD88, NCAM1, NCBP1, NCOA1, NCOR2, NCSTN, NEDD8, NFE2L2, NID1, NOTCH1, NOTCH4, NPPA, NR3C1, NRP2, NRXN3, NTRK3, NUDT3, NUP62, P2RY1, P2RY12, P2RY2, PAK1, PARP1, PATZ1, PAX6, PCNA, PDGFRA, PDGFRB, PDK2, PDPK1, PIAS1, PIK3CA, PIN1, PJA1, PKNOX1, PLAU, PLAUR, PLCG1, PLK1, POMC, PPA1, PPARA, PPARD, PPARG, PPARGC1A, PPBP, PPM1F, PPP1CA, PPP1CB, PPP2CA, PPP2CB, PPP2R1A, PPP4C, PRKACA, PRKCA, PRKCB, PRKCD, PRKCE, PRKCQ, PRKCSH, PRKCZ, PRKDC, PRMT1, PSAP, PSEN1, PSMA5, PTAFR, PTEN, PTGDR, PTGER2, PTGER3, PTGFR, PTGIR, PTK2, PTK2B, PTMA, PTPN11, PTPN12, PTPN13, PTPN6, PTPRB, PTPRD, PTPRF, PTPRG, PTPRM, PTTG1, PXN, RAB11A, RAB1A, RAB9A, RAC1, RAD23B, RAF1, RAN, RAP1A, RARA, RASA1, RASSF1, RB1, REL, RET, RFX1, RHOA, RING1, RIPK1, RNF19A, RNF2, RNF4, RPL5, RPN1, RPS6KA3, RPS6KA6, RTN4, RUNX1, RXRA, RYBP, S1PR2, S1PR5, SCAND1, SDCBP, SET, SGTA, SHC1, SIGMAR1, SKP2, SMAD4, SMAD7, SMURF1, SMURF2, SNIP1, SOCS6, SOD1, SP1, SQSTM1, SRC, STAT1, STAT2, STAT3, STK11, STOM, SUFU, SUMO2, SYT1, TBK1, TCAP, TDG, TEK, TGFBR1, TGFBR2, TGM2, THBS1, THRA, TJP1, TLR7, TM4SF1, TNFRSF14, TNFRSF1B, TNFSF12, TNFSF13, TOP1, TP53, TP73, TRAF2, TRAF6, TRIM27, TRIM28, TRIM39, TTF2, UBE2L3, UBL4A, UBR1, UPF2, USP13, VAV1, WRN, WWP1, WWTR1, XRCC5, XRCC6, YBX1, YWHAQ
Column: pcbi.1013725.s013.xlsx-intersection_critical_genes-Gene

Genes (46): ABL1, AKT1, AR, BRCA1, CASP3, CBL, CDK2, CDKN1A, CREBBP, CSNK2A1, CTNNB1, EGFR, EP300, ESR1, FYN, GRB2, GSK3B, INSR, JAK2, JUN, LCK, LYN, MAPK1, MAPK14, MAPK3, MAPK8, MYC, PIK3R1, PLCG1, PRKACA, PRKCA, PRKCD, PTK2, PTPN11, PTPN6, RAC1, RAF1, RELA, SHC1, SMAD2, SMAD3, SP1, SRC, STAT1, STAT3, TP53
Column: pcbi.1013725.s013.xlsx-intersection_top100_genes-Gene

Paper: PMC12677781
